Paper: PMC11059585
Source: Rummagene, which extracts columns of genes from supplementary tables. Genes are given as human symbols even where the study used another organism, and not in the table's order.

Column: 13046_2024_3043_MOESM1_ESM.docx-0-Gene_name
Genes (7): CXADR, FTO, IGF1, IGFBP5, YTHDF1, YTHDF2, YTHDF3

Column: 13046_2024_3043_MOESM1_ESM.docx-2-EMT-related_genes_list
Genes (45): ABCC3, ANGPTL2, ATP2C2, BNC2, CAV1, CD2AP, CEACAM5, CLDN3, COL5A2, CSF2RB, CYB561, DPYSL3, EHF, EPN3, EVI2A, FAP, FLI1, FXYD6, GEM, GNG11, HDHD3, INAVA, JUP, LHFPL6, MAFB, MISP, MS4A4A, MYO5C, OLFML2B, PDZRN3, PLPP2, PRSS8, PTX3, RECK, SAMSN1, SFRP1, SLC44A4, SPARCL1, ST14, SYNM, TJP2, TNS1, TRPM4, TWIST1, VSIG4

Column: 13046_2024_3043_MOESM1_ESM.docx-2-EMT-related_genes_list_1
Genes (45): ABHD11, ANK2, AXL, BSPRY, CAVIN1, CDH1, CEACAM6, CLDN4, COL6A1, CSRP2, CYP1B1, DSE, ELF3, EPS8L1, EXPH5, FBLN1, FLRT2, FYN, GFPT2, GPM6B, HEG1, IRF6, KCNJ8, LLGL2, MANSC1, MLPH, MS4A6A, MYO6, OLFML3, PERP, PLS1, PSCA, QKI, RGS2, SCNN1A, SFRP4, SLIT2, SPDEF, STAP2, SYT11, TJP3, TOB1, TSPAN1, UCHL1, WIPF1

Column: 13046_2024_3043_MOESM1_ESM.docx-2-EMT-related_genes_list_2
Genes (43): ADGRG1, AP1M2, AZGP1, CBLC, CDH11, CEACAM7, CLDN7, COL6A2, CTSK, DCN, DSG2, ELMO3, EPS8L2, EZR, FBN1, FN1, GALE, GIMAP4, GPRC5A, IFFO1, ISLR, KRT18, LOX, MAP1B, MMP2, MST1R, NAP1L3, PHLDA2, PLXNC1, PTGDS, RAB11FIP1, RNF128, SDC2, SH3YL1, SNAI2, SPINT1, STON1, TACSTD2, TMC5, TOM1L1, TSPAN8, VAMP8, WWTR1

Column: 13046_2024_3043_MOESM1_ESM.docx-2-EMT-related_genes_list_3
Genes (45): AGR2, AP1S2, BCAS1, C1R, CCL2, CDC50B, CDH2, CEP170, CLEC2B, COLEC12, CXADR, DDR1, DSP, EMP3, ERBB2, F11R, FERMT2, FSTL1, GALNT3, GIMAP6, GREM1, IGF1R, ITM2A, KRT19, LRRC1, MAP7, MOXD1, MUC1, NQO1, OVOL2, PKP3, PMP22, PTGIS, RAB25, RUNX1T1, SDC4, SLC16A5, SOBP, SPINT2, STYK1, TAGLN, TOX3, TTC39A, VAV3, ZCCHC24

Column: 13046_2024_3043_MOESM1_ESM.docx-2-EMT-related_genes_list_4
Genes (45): AKAP12, ARHGAP32, BGN, C1S, CCL8, CDK14, CHN1, CLIC4, CORO2A, CXCL12, DDR2, ECM2, ENPP2, ERBB3, F13A1, FGFR3, FUT2, GALNT7, GLIPR1, GRHL2, IGFBP5, JAM2, KRT7, LSR, MAPK13, MPDZ, MYH10, NR3C1, PALM2AKAP2, PLEKHO1, POF1B, PTK6, RAPGEFL1, S100A14, SEPTIN6, SLC67A1, SORD, SPOCK1, SYNE1, TCF4, TMPRSS2, TPD52, TUBA1A, VCAM1, ZEB1

Column: 13046_2024_3043_MOESM1_ESM.docx-2-EMT-related_genes_list_5
Genes (44): AKR1B10, ARHGAP8, BICC1, CD163, CDS1, CHRDL1, COL14A1, CRISPLD2, CXCL13, DHCR24, EFEMP1, EPB41L4B, ESRP1, FA2H, FGL2, FUT3, GAS1, GLYR1, GUCY1B1, IL10RA, JAM3, KRT8, LY96, MEOX2, MPZL2, MYL9, NUAK1, PCOLCE, PLLP, PPL, PTPRC, RARRES2, S100P, SERPINF1, SLC2A3, SPAG1, SRGN, SYNE3, TFF1, TMPRSS4, TPM2, TUBB6, VCAN, ZEB2

Column: 13046_2024_3043_MOESM1_ESM.docx-2-EMT-related_genes_list_6
Genes (45): AKT3, ASPN, BIK, CALD1, CD24, CEACAM1, CKMT1A, COL15A1, CRYAB, CXCR4, DPT, EFEMP2, EPCAM, ESRP2, FAM174B, FHL1, FXYD3, GDF15, GMDS, GZMK, IL20RA, JCAD, LAD1, MAF, MFAP4, MRC1, MYLK, OCLN, PDGFC, PLN, PRR15L, PTPRF, RBM47, SACS, SERPING1, SLC35A3, SPARC, SRPX, SYNGR2, TFF3, TNC, TRPC1, TUFT1, VIM, ZFPM2
